Gene lists read by software from the paper's tables and supplementary files (Rummagene). Names were converted to human gene symbols, whatever the organism studied; row order is not kept.

Genes (491): ABCA2 ABCC10 ABCD1 ABCG1 ABHD3 ACAP1 ACAP3 ACBD4 ACHE ACTMAP ADCK1 ADCK2 ADCY9 ADGRL2 ADM5 AFMID AHDC1 AHRR AK1 ALAD ALDH1A3 ALOX12 AMIGO3 AMT ANGEL1 ANGPTL6 ANKRD33 ANPEP ANXA6 ARHGAP39 ARL10 ARMC5 ARSD ASPHD1 ATG2A ATL1 ATN1 ATP8B2 ATXN7 ATXN7L1 B3GALNT1 B3GALT6 B4GAT1 BCAR1 BCL2L12 BCL3 BCL9 BCL9L BCORL1 BEND3 BEND5 BICRAL BMAL1 BRD3 C11orf24 C19orf44 C19orf47 C19orf84 C3orf62 C6orf141 CABIN1 CABLES2 CAMSAP1 CAMTA2 CARD14 CASP14 CATSPERH CATSPERQ CBARP CBFA2T3 CBX4 CBX8 CCDC88B CCHCR1 CCL25 CCNK CD180 CD300LG CDC42EP1 CDIP1 CDK5R1 CELSR2 CEP89 CFAP73 CH25H CHD6 CHERP CISH CMTM4 CMTM8 COX6B2 CPEB3 CPNE9 CRACR2A CREM CROCC CSPG4 CTC1 CUL9 CXCL10 CYB5D1 CYP26B1 CYP8B1 DCP1B DCST2 DDAH2 DENND6B DEPDC7 DLG4 DNAJB4 DNAJC12 DNASE1 DTL DTWD2 DYNLRB2 DYRK3 E2F7 ECE2 EFCAB10 EGFL7 ELL3 ENC1 ENHO ENTREP3 EP400 EPHX3 EXD3 FAM131A FAM168A FAM216A FAM217B FAM222B FAM228A FAM43A FANCC FARP2 FASTKD3 FBF1 FBRSL1 FBXL18 FCER2 FERMT1 FGD1 FGD6 FGFR1 FOXO4 FOXP4 FOXRED2 FUZ GABBR1 GADD45B GBGT1 GCAT GIMAP6 GJC1 GLI1 GLIS3 GLT6D1 GLYCTK GPR137 GPR158 GPR171 GRAMD1A GZMM HDAC4 HDHD3 HEG1 HESX1 HIPK2 HIVEP2 HIVEP3 HMGN5 HOXC13 HROB HSPA12B HSPB9 HUNK HYAL3 IFT56 IGFBP4 IKZF4 IL16 IL1R1 INO80D IQCE IQSEC2 IQSEC3 IRGQ IRS1 ITGB7 ITPR3 JMJD7 JMY JPH1 KANK2 KAT2A KAT6B KCNK7 KCNMB1 KCNT1 KCTD1 KDM6B KLHDC1 KMT2A KMT2C KMT2D KRTCAP3 KSR1 L3HYPDH LAMA5 LAT LBH LCAT LCTL LIPE LRRC20 LRRC24 LRRC49 LSR LTB4R LTF LYPD5 MADD MAMLD1 MAP3K13 MAPK8IP2 MAPRE3 MARCHF9 MARK4 MAST3 MDK MEGF8 METTL8 MGST2 MIER2 MKS1 MNT MRTFA MRTFB MSMP MSS51 MT3 MTCL2 MTHFSD MTR MYBL1 MYH11 MYRFL NACC2 NADK2 NAF1 NAV1 NBEAL2 NCOA6 NDP NDRG2 NECAB2 NFIC NHSL3 NIPAL4 NLGN2 NLN NLRC5 NPRL3 NR1I3 NR2F6 NR4A1 NT5C3B NUAK2 NUDT7 NUP214 NXPE3 NXPH3 OCSTAMP ODAD3 OPLAH OSBPL7 OTUB2 P2RX1 P3H4 P4HTM PABPC5 PAG1 PAQR5 PARM1 PCNT PCOLCE PCYOX1L PDCD1 PDE6G PDGFA PDPR PDSS2 PER1 PERP PGAP3 PGBD1 PGBD2 PHLDA1 PIANP PIF1 PIGH PIMREG PKD1 PLEKHG2 PLEKHH3 PLPP7 PLSCR4 PLVAP PLXNA1 PLXNA3 PNPLA4 PNPLA6 POLD1 POLE POLM PPARA PPARGC1B PPIP5K1 PPP1R13L PPP1R3E PPP1R3F PRICKLE3 PRKD2 PRMT2IP PROSER1 PRR12 PRSS53 PRX PTPN21 PTPN22 PTPRCAP PTRH1 PTX3 RAB11FIP3 RAB26 RAB3A RAB42 RAC3 RAD51B RAI1 RAPGEF3 RCCD1 REC8 RECQL5 REM2 RFLNB RFX1 RGMB RNF123 RNF44 RPS6KA2 RRP9 RUNX3 RWDD3 S100A13 SACK1G SACK1H SBSN SCN1B SDC2 SEMA4C SEMA6A SERINC2 SERPINI2 SESN2 SETD1A SETD1B SFI1 SH2B2 SH3YL1 SIMC1 SIPA1L3 SLC16A7 SLC22A5 SLC25A23 SLC25A35 SLC38A12 SLC40A1 SLC45A4 SLC5A2 SLC68A1 SLC7A6 SLC9A5 SMAD1 SMARCD3 SMG6 SMOX SNX33 SOCS2 SORBS3 SORL1 SOX15 SP2 SPATA2 SPATA2L SPINT1 SPRY3 SPX SSTR3 STARD13 STOML1 STXBP1 SUFU SZT2 TACC2 TAGLN TBC1D4 TBKBP1 TCHP TEF TELO2 TEPSIN TET3 TFAP4 TFF2 TGM2 THAP8 TICAM1 TIPE1 TJP1 TLR1 TMC4 TMCC3 TMEM120B TMEM201 TMEM63B TMEM86B TMOD4 TNFRSF6B TNRC18 TNRC6C TONSL TOR2A TP53I11 TPGS1 TRAF5 TREX2 TRIM3 TRIM62 TRMT61A TSHZ1 TSPYL4 TTBK2 TTC8 TTI1 TUBD1 ULK1 UNC5B URB1 USP42 USP49 VDR VMAC VPS9D1 VWF WDR25 WDR6 WIPF3 WNT5A XRCC3 XXYLT1 YLPM1 ZAR1L ZBTB2 ZC3H3 ZC3H7B ZDHHC1 ZDHHC8 ZER1 ZFAND4 ZFHX3 ZFP1 ZMIZ1 ZNF140 ZNF202 ZNF219 ZNF239 ZNF296 ZNF319 ZNF331 ZNF341 ZNF358 ZNF385A ZNF526 ZNF574 ZNF784 ZNF786 ZNF821 ZNF827 ZSWIM4
Column: 12859_2017_1714_MOESM1_ESM.xlsx-Supplementary_Table_4-Supplementary_Table_4_Genes_detected_only_in_polyA-selected_libraries_if_quantified_against_the_full_Oar_v3_1_reference_transcriptome
Caption: BMDM transcriptome, both before and after treatment with LPS, are shown in Additional file **1**  Gene expression level for ovine BMDMs pre- and post-LPS stimulation, quantified against the full Oar v3.1 reference transcriptome using polyA-selected and rRNA-depleted libraries. Table S2. Comparison of polyA+ and ribo-minus TPM distributions with different reference transcriptomes. Table S3. Genes detected in both polyA-selected and rRNA-depleted libraries, if quantified against the full Oar v3.1 reference transcriptome. Table S4. Genes detected only in polyA-selected libraries, if quantified against the full Oar v3.1 reference transcriptome. Table S5. Genes detected only in rRNA-depleted libraries, if quantified against the full Oar v3.1 reference transcriptome. Table S6. Number of pseudoalignments per sample, if quantified against the full Oar v3.1 reference transcriptome. Table S7. Differences in expression between polyA-selected and rRNA-depleted libraries when varying the reference transcriptome. Table S8. Protein-coding genes with the largest absolute difference between polyA+ and ribo-minus TPM. Table S9. GO term enrichment for the set of protein-coding genes with the largest absolute difference between polyA+ and ribo-minus TPM. Table S10. Human gene expression meta-atlas, generated using polyA+ and rRNA-depleted ENCODE RNA-seq data. Table S11. Coding potential of putative novel CDS. (XLSX 32632 kb)

Genes (347): ABCA1 ACTB ACTG1 ACTR3 ADAM28 ADGRE1 AHNAK AIF1 AKIRIN2 ANXA1 ANXA4 AP2S1 ARF4 ARL4C ARL6IP1 ARL8B ARPC1B ARPC3 ARPC5 ASAH1 ASRGL1 ATF4 ATL3 ATP5F1A ATP5F1B ATP5F1D ATP5IF1 ATP5MC2 ATP5ME ATP5MK ATP6AP2 ATP6V1A ATP6V1B2 ATP6V1D ATP6V1F ATP6V1G1 B2M B3GNT2 BANF1 BAX BRI3 BZW1 C5AR1 CAB39 CACYBP CALR CALU CAP1 CAPNS1 CAPZB CBFB CCL2 CCNG1 CCR1 CD163 CD164 CD68 CD81 CD9 CDC42 CFL1 CHMP4B CHPT1 CLEC4A CLEC4D CLIC1 CLTA CLTC CMTM3 CNDP2 CORO1C COTL1 COX5B COX6A1 COX6B1 CPD CRABP2 CREG1 CSDE1 CSNK1A1 CTNNB1 CTSA CTSB CTSC CTSH CTSK CTSS CTSZ CYB5R3 CYBA CYBB CYBRD1 DAB2 DBI DDX3X DDX5 DNAJC3 DNMT3B DYNLRB1 DYNLT3 EEIG2 EIF1 EIF1AX EIF4A1 EIF4E EIF4EBP1 EIF4G2 EIF5 EIF5A2 EMB EMC3 EMP3 FABP4 FABP5 FAM91A1 FAU FCER1G FKBP5 G6PD GABARAP GALNT1 GLA GLUL GNB4 GNG11 GNG12 GNG5 GNS GPI GPNMB GRN GYS1 H1-3 H1-4 H2AC12 H2AC18 H2AC20 H2AX H2BC15 H2BC18 H2BC21 H2BC5 HINT1 HMGA1 HMOX1 HNMT HNRNPA2B1 HNRNPA3 HNRNPK HSP90AA1 HSP90AB1 HSP90B1 HSPA5 HSPA8 HSPB1 HSPE1 IFNGR1 IQGAP1 ITGB1 ITGB2 KDELR1 KIF5B KPNA2 LACTB LAMP1 LAMTOR4 LAPTM4A LCP1 LDHA LGALS1 LGALS3 LGMN LIPA LPL LRP1 M6PR MBD4 MBNL1 MCL1 MDH2 MFSD1 MICOS10 MMP12 MMP14 MMP2 MMP9 MOB1A MPC1 MRC1 MS4A8 MSN MSR1 MT-ATP6 MT-ATP8 MT-CO1 MT-CO2 MT-CO3 MT-CYB MT-ND1 MT-ND2 MT-ND3 MT-ND4 MT-ND4L MT-ND5 MT-ND6 MTDH MTPN MYL12A MYL6 MYO5A NAA50 NDRG1 NDUFS5 NDUFV2 NEDD8 NEK9 NOP10 NUDT9 NUP58 OAT OAZ1 OGFRL1 OSBPL8 OST4 OSTF1 P4HB PABPC1 PCBP1 PCBP2 PCNA PGAM1 PICALM PLA2R1 PLBD2 PLD3 PLIN2 PLP2 PRDX1 PRDX4 PRDX6 PRKAR2A PRR13 PSAP PSMD7 PTMA PTP4A1 PTP4A2 PTPRC PTTG1IP PYGL RAB10 RAB7A RAB8B RAC1 RACK1 RAP1A RAP1B RARRES1 RBM39 REEP5 RGS1 RIDA RNASEK RPL11 RPL18A RPL22 RPL26 RPL28 RPL29 RPL32 RPL36A RPN2 RPS11 RPS15A RPS17 RPS19 RPS20 RPS21 RPS27A RPS28 RPS3 RPS3A RPS8 RUFY3 S100A10 S100A11 S100A4 S100A8 S100A9 SAMSN1 SAT1 SCIN SDCBP SEC61G SELENOW SERF2 SERINC1 SF3B1 SH3BGRL3 SLC25A3 SLC25A6 SLC38A2 SNX2 SNX6 SPCS3 SPI1 SPP1 SRGN STAT4 STMP1 STX7 SYPL1 TALDO1 TFRC TGFB1 TIMP2 TLR2 TMBIM6 TMEM106B TMSB4Y TOMM6 TPI1 TPM3 TPM4 TPP1 TRAM1 TXN TXNRD1 TYROBP UBB UBL3 UCP2 UGP2 UQCR10 UQCRB VAT1 VCP VEGFB VIM WBP2 WDR83OS YBX1 YWHAQ ZDHHC20 ZFP36L1 ZNF706 ZNF75D
Column: 12859_2017_1714_MOESM1_ESM.xlsx-Supplementary_Table_8-Supplementary_Table_8_Protein-coding_genes_with_the_largest_absolute_difference_between_polyA_and_ribo-minus_TPM

Genes (342): ACTB ACTG1 ACTR3 ADAM28 ADGRE1 AHNAK AIF1 AKIRIN2 ANXA1 ANXA4 ANXA5 ARF4 ARL6IP1 ARL8B ARPC1B ARPC3 ARPC5 ASAH1 ASRGL1 ATF4 ATL3 ATOX1 ATP5F1A ATP5F1D ATP5IF1 ATP5ME ATP5MK ATP6AP2 ATP6V1A ATP6V1F ATP6V1G1 B2M BANF1 BAX BIRC3 BRI3 BZW1 CALR CALU CAP1 CAPG CAPNS1 CAPZB CBFB CCL4 CCL8 CCR1 CD163 CD164 CD47 CD68 CD81 CD9 CD99 CDC42 CFL1 CHMP4B CKS2 CLDN1 CLEC4A CLEC4D CLIC1 CLTC CMTM3 CNDP2 CORO1C COTL1 COX5A COX6A1 COX6B1 CPD CRABP2 CREG1 CSDE1 CSF2RB CSNK1A1 CTNNB1 CTSA CTSB CTSC CTSH CTSK CTSS CTSZ CYB5R3 CYBA CYBB CYBRD1 DBI DDX3X DDX5 DNMT3B DYNLRB1 DYNLT3 EEIG2 EIF1 EIF1AX EIF2AK2 EIF4A1 EIF4E EIF4G2 EIF5 EMB EMP3 ENSA ETF1 FABP4 FABP5 FAU FCER1G FGR FKBP5 GABARAP GLA GLS GLUL GNG10 GNG5 GNS GPI GPNMB GRN GYS1 H1-3 H1-4 H2AC12 H2AC18 H2AC20 H2BC15 H2BC18 H2BC21 H2BC5 HINT1 HMGA1 HMOX1 HNRNPA2B1 HNRNPA3 HNRNPK HSBP1 HSP90AA1 HSP90AB1 HSP90B1 HSPA5 HSPA8 HSPE1 IER3 IL18BP IL1A IL1RN IL7R IQGAP1 ITGAV ITGB1 ITGB2 ITM2B KIF5B KYNU LAMP1 LAMTOR4 LAPTM4A LCP1 LCP2 LDHA LGALS1 LGALS3 LGMN LIPA LPL LYN M6PR MAPK6 MBD4 MBNL1 MCL1 MDH2 MFSD1 MICOS10 MMP1 MMP12 MMP14 MMP2 MMP3 MMP9 MOB1A MORF4L2 MRC1 MS4A8 MSN MSR1 MT-ATP6 MT-ATP8 MT-CO1 MT-CO2 MT-CO3 MT-CYB MT-ND1 MT-ND2 MT-ND3 MT-ND4 MT-ND4L MT-ND5 MT-ND6 MTDH MTPN MX2 MYL12A MYL6 NAA50 NCF2 NDUFS5 NDUFV2 NEDD8 NOP10 NUPR1 OAT OAZ1 ODC1 OST4 OSTF1 P4HB PABPC1 PCBP1 PCBP2 PEA15 PECAM1 PGAM1 PICALM PIK3AP1 PLA2R1 PLAUR PLBD2 PLD3 PLIN2 PLP2 PPARD PRDX1 PRDX6 PRKAR2A PSAP PSMA3 PSMD7 PTP4A1 PTPRC PTPRJ RAB10 RAB7A RAB8B RAC1 RACK1 RAP1A RAP1B RARRES1 RASSF2 RNASEK RPL11 RPL18 RPL18A RPL22 RPL26 RPL28 RPL29 RPL32 RPL36A RPL8 RPS11 RPS15A RPS17 RPS19 RPS20 RPS21 RPS27A RPS28 RPS3 RPS3A RPS8 S100A10 S100A11 S100A4 S100A8 S100A9 SAMSN1 SAT1 SCIN SDC4 SDCBP SEC61B SEC61G SELENOW SERF2 SERINC1 SH3BGRL3 SLC1A5 SLC25A3 SLC25A6 SLC2A6 SLC38A1 SLC48A1 SLC7A11 SNX6 SOAT1 SOD2 SPCS3 SPI1 SPP1 SQSTM1 SRGN STK17B STMP1 SUCNR1 TAGLN2 TALDO1 TFRC TGFB1 TIMP2 TLR2 TMBIM6 TMEM106B TMSB4Y TNFAIP6 TOMM6 TPI1 TPM3 TPM4 TPP1 TRAM1 TXN TXNIP TXNRD1 TYROBP UBB UCP2 UGP2 UQCR10 VCP VIM WBP2 WDR83OS WFS1 YBX1 YWHAQ ZDHHC20 ZNF706
Column: 12859_2017_1714_MOESM1_ESM.xlsx-Supplementary_Table_8-Unnamed_4

Paper: PMC5470212
